Paper: PMC6545818
Gene lists read by software from the paper's tables and supplementary files (Rummagene). Names were converted to human gene symbols, whatever the organism studied; row order is not kept.

Column: 8195614.f2.xlsx-qPRC_data-Gene
Caption: Supplementary Table 1: an attached excel file containing qPCR data relating to Supplementary Figure 5 and the 4 comparisons performed on RNA-seq data comparing MEL1 hPSC at 5% and 20% oxygen, MEL2 hPSC at 5% and 20% oxygen, MEL1 and MEL2 hPSC at 5% oxygen, and MEL1 and MEL2 hPSC at 20% oxygen  Click here for additional data file
Genes (12): PHGDH, MAT2A, PTDSS1, SHMT2, GLDC, ASNS, MTHFD1L, CBS, MTHFD2, PSAT1, MTHFR, MAT2B
